Source: Rummagene, which extracts columns of genes from supplementary tables. Genes are given as human symbols even where the study used another organism, and not in the table's order.

Genes (1094): DMAC1 AK1 EIF2AK2 ATF4 MAP2K5 NKX6-3 RPL18 ACVR1C GTPBP3 PTPRQ TAF3 H2AC6 MEIOC LEMD2 PPP4C TNFSF9 LSM12 TBP MATR3 KPNA1 MAP3K1 CMTM6 ZC3H18 INSR B3GLCT OR2J2 BLVRA MSN SAMD15 DSCC1 RRS1 DDX42 MYC TAAR9 ERAP1 RAB13 NADK BATF2 SPDEF UBR4 CCP110 VPS8 TLR10 TEN1 KRTAP24-1 NLN IREB2 SEL1L SMARCA4 OSGEPL1 TMEM127 U2SURP TIPARP MPLKIP SRPRA PPIP5K2 TMED2 DERL2 DUSP6 GPSM3 GLIPR1L2 MED24 ELAVL1 ZNF676 SLC4A10 SELENOT EPHA8 FARSB TBC1D22A SYNPO RIPK2 GPX4 STAT1 DBP TMED5 TCF24 OR1F1 RSF1 HDAC5 NAA30 APMAP VPS4B RCE1 ADM5 TGFBR1 NID2 NUDT5 PRDM10 KCTD5 SPPL2C PPP4R2 ERBIN RAF1 ZNF561 ARID2 ZFYVE28 MUC1 MAPKAP1 TGIF2LX UCKL1 WDR24 PSMC2 UXS1 CCNC SLC2A3 NME5 NPRL2 KCNK5 PHF12 C3AR1 DGKA ELOA RMP64 CDK12 SRRD BLCAP FAM234B NLK PAX3 CFLAR RAD21 WDR33 FAM86B1 KCNMA1 HINT1 SRP19 SEC23B PRPF40A CD58 EI24 SPEN BBX CXCL9 CUL5 UBE2A EVPL AK2 CXCR3 ALDH3B2 RAET1L LMTK2 MAP2K2 PIH1D1 LILRA1 ODAD3 ZNF619 FLOT2 PTAR1 ATG16L1 PICALM ABCC9 WNK1 NME7 PIP5K1C RNF146 NT5C2 KDM1A ARHGAP21 TP53TG5 LIMA1 CCDC137 KCTD2 CFAP73 LCE1A SPATA2 PPARD FURIN NF2 CDKL3 SOAT2 SUPT4H1 XRCC2 UGP2 SLC35A1 TMEM41B ZNF148 RNF31 IKBKB BLVRB PRRC2A ATP6V0E1 CBX4 CALR WDR20 RSPH1 ERO1A SEC61A1 CHMP5 CMIP PLPP2 OTULIN C1orf35 NLRC5 SLC33A1 SMIM29 C6orf136 UBE2K ALG3 MBNL2 KRTAP5-1 LPCAT2 PKD1 HIVEP1 SLC25A51 TTC33 PAM16 FITM2 SNAPIN F11R EPC1 EQTN PPP1R15A DLST ZC3HAV1 OPRPN NIFK APOO PLD3 DCAKD IFNGR2 PDIA3 EGR2 GABPB1 KIF3A VPS29 SLC2A1 OS9 FOXB1 YPEL2 SCD CASS4 MPP3 NF1 CROCC UBR5 HOXC11 GCG PAOX CHTF8 KRIT1 PIK3CA COCH GPI FZD3 ZNF728 HNRNPAB FGFR4 CD47 PTPN11 ELP4 CIC GNL2 PADI4 KMT2D RPL13 SHISA4 MPG VHL MEMO1 SEPHS1 FLCN JUN HSPA13 LYPD1 SLC4A7 SQSTM1 PSME1 TAF1 RCOR1 PON2 PCP4 DNAJA2 CDC73 MITF CLDN22 NAT14 KIRREL1 IFTAP HCLS1 AP2S1 EIF4H TAP2 AXIN1 USP24 PRMT7 BARHL2 SULT6B1 CWF19L1 RPTOR KANSL2 GRM4 PPCS SEMA4D B2M ATG3 GTF2H5 CAPN11 RUNX1T1 MAD2L1 CS EEFSEC SPRED1 ELMO2 NFIC ROCK1 MYH9 VAPA RPLP0 KMT2C TMC3 LRRC8A ARF3 RBBP4 HSD17B4 NHLRC4 CCNA2 ANKRD6 ARL14EPL SCMH1 RPL34 ALK TCEA1 TBC1D10B TOR1AIP1 CNTN6 SMC3 ATP6V1G3 GOSR1 DHRS4L2 RALGDS CKS1B MLYCD PPM1L PODN SOX11 PHF1 CDKN2A PCBP2 IGSF11 NPRL3 STK11 GTF2I ZNF154 CCKAR ARF6 IARS1 GUCY2C RPL7A SLC1A5 CRLF3 SLC23A3 SFTPA2 CA9 COL23A1 MAP7D3 MRPS21 ADGRG4 PPP3R1 GNB2 RND2 VN1R1 GABRB3 INTS10 CR1L GOSR2 CCL27 VPS26C ATR IFNA8 PTPN2 HNRNPF KMT2B LAIR1 RFPL4B TIAL1 LAMTOR5 GABPA NUDT11 LUZP4 FAXC BRINP2 PLA2G4B PCGF6 GNRH1 OR3A2 PSENEN STRADA FAM53B CWC27 NUAK2 POU2F1 CCR9 RNF38 LARP4 NELFB MCM10 ELP2 RRP36 RBKS WDR74 NSDHL CASP7 TBK1 SNRPE LMBR1L ACKR5 TM2D3 H1-1 PRKCQ ORM1 DRICH1 PTF1A ERBB2 XRCC5 TMEM14C NIPBL PIGS MBNL1 CENPC GML TM2D1 RNPS1 RPL3 NUDCD2 ACY1 MAJIN SOX4 PFKFB3 ASNSD1 AMZ2 PIGU RAB25 XYLB STK36 DYRK3 SEMA7A MAP4K2 RPL10A UNC79 MIPOL1 MRPL14 RBM18 ARHGAP5 RGP1 PFKL STK40 XRCC4 NELFE UQCC2 IPO11 KEAP1 RWDD1 ZC3H12C ANG HES7 TMEM165 HSD17B13 ICAM1 MED12 AIP INPP4B CR2 USP22 CPSF7 URI1 ARID4A WDR4 MT1B ASXL2 IQSEC1 TXNL4A S100G CASP8 UBE2H CD44 SMAD2 RPS6KB1 QKI UBQLN1 OR1D4 MEGF8 APOBEC2 ATG5 FIP1L1 UGGT1 ERI1 NANS IFNAR2 HSP90B1 MARCKSL1 STK17B STAT3 RAD1 ERH MED7 RPL22L1 H2AC13 ZNF430 ZNF473 ATXN2L PIK3C3 GALNT15 ADGRL2 FARSA RPL21 TRAF1 MAT2B CWC22 LRRTM4 TCOF1 RRAGA STAM OR1G1 CHRAC1 GPX1 CENPQ SRPK1 AUP1 XRN1 TMEM230 ATG13 ST18 CCL24 MED19 ANKRD24 CARM1 MED13 WDR48 CYB5R2 LMAN2 ADGRF5 ZKSCAN2 CCR2 CHIC2 LAMTOR1 B3GAT3 ROM1 NR4A3 OBSCN AKT1 HCK DNAJC5 PROM2 GPR34 LRP10 TRIM23 SGMS2 CLPSL2 PITX2 SPTLC1 C12orf56 TSLIG3B BUD23 ANKRD46 SOD2 NCSTN TSTD2 HAGH ROBO1 FAM170B RGMB ACTR3 SUPT6H UBA6 SBF1 GHRHR MET ALKBH8 STRN4 CCL1 KIF11 MED16 DTX3L CFAP92 FSHB WWTR1 PPM1G TAF7 SEC11C MDFIC EIF3D TMED10 CDK20 USP19 DNTTIP2 ACTG1 IRAK3 BOLL SAFB SP1 EEF2 TOMM6 CNOT11 MLANA LBR KIF20B SRP9 EPS15L1 STAT2 TPST2 HLA-A ADGRV1 GPN1 FFAR2 ARHGEF18 CHCHD7 OPRK1 YLPM1 OR5B3 ALG10B ACAD9 NFIX TLR5 H2AZ1 SEC22A RNF20 DHH AR ADNP XPNPEP1 BMP8A NEK11 RFX6 FBRS ARID1A DPF2 PCIF1 ZNF716 RBM34 LEF1 PARN SETDB1 TTLL5 JAK2 RECQL4 DGKZ FOXO3 LINGO3 SMARCE1 PPP2R1A UBE2J1 TBXAS1 ITPK1 NEURL3 RARS2 STK38 KDM5A CRKL DPM2 TMX2 TOPAZ1 RBIS ILK CFDP1 MED22 CKMT1B DPPA5 GALE TTPAL ZNF827 FZD4 SLITRK4 DYRK1A GRAMD1B RFXANK CREB3L2 SOCS1 GMIP ENTPD6 CAPN8 TAPBPL BPNT1 HSD17B12 BECN1 RPS29 ADRM1 TGIF1 SLC5A9 CPSF4 MED23 VN1R4 SYTL2 DDI2 KANSL1L ATP5PF FGFR2 SEMA6B TNIK B3GALT4 VPS37D PSME2 BRD7 IRF2 SETD2 PPP2R3C CBLB C6orf52 RER1 PTPN1 OR2A14 CCS YPEL5 HAPSTR1 GPBP1L1 CEBPG LRTM2 FCHO2 TSC1 PIGK CDK3 TRHDE MYLIP KASH5 MEN1 PSORS1C1 KRTAP23-1 TLCD1 CDKN2C ARHGAP11A BRWD3 CDK2 RPL9 RPS10 HECTD2 TRAF2 PPP1CB PSMB8 TERT SPNS1 SERPINB9 CASK LATS2 SLC1A7 MC1R HLA-F EIF3L HSD17B10 EDEM2 CHD8 RPAP2 CNTD1 PUS7L RBBP5 H3-3A UBE2R2 CCL23 TCAF1 GIGYF2 CCL2 ANKLE2 CBLL1 ZNF415 GRM6 GSS PCDHB7 RPLP1 E2F1 EEF1B2 RAD51D PMEL SLC7A11 TCEAL7 CNOT8 CYLD VGLL4 VPS33A TFRC TM4SF1 TRAF3 ITPR3 PAK1IP1 VPS16 MAST2 GNA11 ANKRD17 MAGEC3 GRK6 CEP57L1 TVP23B MAP2K3 OR52I2 FNBP4 MAEA RPL35A TNFRSF12A PMAIP1 IPMK SMARCA5 INPP5B MYLK FADD RPL23A SCYL1 HIPK2 TRIP11 SULT1E1 RARG FIS1 HLA-E NLGN3 UNC50 CCR7 MBTPS2 CCDC187 IRF1 SSU72 TBL1X RASA2 CRCP ALG8 ROPN1 CXXC1 CCDC134 CACHD1 N4BP1 SV2B RAB7A DOK7 ADAR CDK9 RFXAP RELA CYP4F11 YY1 BIRC2 KCNH8 SMARCB1 MAN2A1 LZTR1 PAK2 SOX10 GNE WNT10B GSK3B FAM47C RPL24 ANKRD11 SPOP OTOA PTGER4 LDLRAD3 MADCAM1 NEK2 GNG12 AHSP EIF2AK4 MAP3K5 ZBED8 PRKD2 RAB1A UBL5 ZNF281 SYVN1 RPL23 TGIF2 NHLRC3 SETD9 FHOD3 VAMP7 ZSCAN18 APLNR TAP1 KLF2 CEACAM6 SCAMP2 MLF1 GRSF1 NMT2 CD274 PRSS23 PPP1R8 RTF1 BPTF TRIP13 IFNGR1 PDP1 CLECL1 CAPZA3 H2BC17 CD36 EDEM3 HTR1D CENPF CDK5 F10 PTPN14 STX17 ZNF689 ILRUN KCNRG PRKAB2 MICAL2 MSRB1 HGSNAT EIF2AK3 WAC LTA4H STEEP1 IKBKG MYF6 PRMT2 DNASE1L3 LRRN3 AKAP14 TUBB2B CRYGC TK2 FYN USP10 NME2 AURKB ASH2L XRCC1 ITGAV KANSL1 RPL38 NR2F6 SULT1A1 CTNNA1 MCL1 PDZK1IP1 ENPP2 PPM1J DDX20 COG8 RPL18A ZFAND6 SWI5 PPP3CC ENTPD1 SENP1 UBE2N RNF39 TMEM209 MYO1B TCHHL1 PRTN3 OR6Y1 WDR26 LAMB1 CAT USP18 NOP53 LRFN3 MPRIP SPTLC2 ZNF850 CDKN1A VPS11 LILRA3 ALAD COL17A1 TNK1 GTF2H1 NCKAP1 APH1A GPAA1 KRT37 SPRY4 ZNF124 CTBP1 TAPBP TRAK1 TEX35 PPP2R2D TEAD1 ATP6V1H SEPSECS ATP6V0C CTPS1 NUP93 MLEC AVPR2 MTMR11 ICE1 PSTPIP2 RPL8 TACR2 IKBKE ZNF433 TSSK2 ELP5 ICOSLG USP31 TAF1L CRTC1 SLC12A2 NPTXR KIAA0586 CRTC3 TACC3 UBE2J2 NAPG TARS1 CCNDBP1 P2RY11 GPX8 PBRM1 RPL15 GPR31 SKA3 PDE7A OTC OR51Q1 SUGP2 SOCS3 TAF8 NRBF2 KHDRBS1 PSMB3 TK1 NCBP2 RHBDL2 EIF2S1 YES1 IPO13 PSMB5 SRP54 IMPG1 EXOC7 PRDX1 CYP2A7 INCENP UBE2G2 CETN1 CREB1 AURKA MTCH1 BCORL1 TRPM7 STUB1 RPP25L EPG5 CXCL8 JAK1 IRGM OIP5 RBCK1 CXCL3 TAF5 HIPK1 PTK7 TMEM134 HNRNPH1 SPMIP4 PSMD14 ATXN7L2 NAMPT FOXM1 FSD1 RIPK1 TRAF6 IFNAR1 POU1F1 TIMP1 CDC7 FGF12 PSMA6 C5orf47 PRG2 ZNF519 YWHAZ SULT1A3 GRK5 NIP7 SCRIB MOGS BANK1 ZNF566 ODC1 TAAR8 SPAG1 BTG2 APRT STYXL1 LIMD1 AKAP8L TXNDC15 LAMTOR4 RPL10 OPCML JMJD6 MAU2 ARIH1 TREX1 TSC2 TSR1 BRAF MSH2 SMG1 RPS19 AATF PSMC4 UBTD1
Column: Table1.xlsx-Supplementary_Table_1-symbol

Paper: PMC13106453
